Source: Rummagene, which extracts columns of genes from supplementary tables. Genes are given as human symbols even where the study used another organism, and not in the table's order.

Genes (5): CD79A, FOXO1, MYD88, RPS15, TNFAIP3
Column: mmc1.docx-1-ARID1A
Caption: Table S1 The histological description and antibodies application for the diagnosis of childhood Burkitt lymphoma.Table S2 List of the target genes on the self-designed sequencing panel.Table S3 Primers for high resolution melting analysis.Table S4 Primers for real-time quantitative reverse transcription-PCR analysis.Table S5 Primary antibodies for immunohistochemistry analysis.Table S6 Results of fluorescence in situ hybridization (FISH) analysis of c-MYC, BCL2 and BCL6 gene loci and chromosome 11q aberration of the childhood Burkitt lymphoma cases

Genes (5): CD79B, GNA13, NFKBIE, RRAGC, TNFRSF14
Column: mmc1.docx-1-ATM

Genes (5): CIITA, ID3, NOTCH1, SF3B1, TP53
Column: mmc1.docx-1-B2M

Genes (5): CREBBP, IDH2, NOTCH2, SOCS1, TRAF3
Column: mmc1.docx-1-BIRC3

Genes (5): CXCR4, JAK3, PLCG1, STAT3, XPO1
Column: mmc1.docx-1-BRAF

Genes (5): DDX3X, DNMT3A, KLF2, PLCG2, STAT5B
Column: mmc1.docx-1-BTK

Genes (9): BCL2, CCND2, CCND3, CD44, CFLAR, ID3, MYC, TCF3, TNFAIP3
Column: mmc1.docx-3-Gene

Paper: PMC7502376
